Paper: PMC6547495
Gene lists read by software from the paper's tables and supplementary files (Rummagene). Names were converted to human gene symbols, whatever the organism studied; row order is not kept.

Column: 13046_2019_1223_MOESM3_ESM.xlsx-Screening_Process-Unnamed_1
Caption: candidates selecting process was described as Additional file 8: Figure S1 A. We downloaded 5**3**  Table S3. Candidates selecting process & GO analysis result. (XLSX 49 kb)
Genes (343): CCL13 DBF4 TRAIP ITGAE STAB2 RASIP1 ACHE KIF20A SH2D2A CDCA5 ADAMDEC1 SFN TNFRSF11A TP73 SRD5A2 IL2RA SIGLEC11 CCNA2 PTPRB CHRM3 NCAPG DGKG SEMA3C COMP NDC80 DCBLD2 POLD4 KLRK1 ICOS CCR9 CXCR5 FYB1 CABYR CENPM ITGB1BP2 CDKL2 LTB CDC25C CDH11 CCL11 IL26 TNFSF9 AIM2 CCR5 CD8B CCN5 LY9 CD44 EMB SH2D1A IL23R CD38 KDR ADCY5 TG NELL2 MYL11 XCL2 PKP3 CXCR6 UTS2R ADRA2A OXT KIR2DL4 CCL21 IL2RG PLAU AKAP5 CCL25 PTHLH PARVB MCM10 PLXNB3 NTM IL2RB SEMA7A NEK2 FN1 COL16A1 ITGBL1 SLAMF7 RIPK2 EPAS1 NEDD9 THBS2 CEBPB SPC25 SGO1 RAPGEF3 IL9R HLA-DQA2 GAL3ST4 CCNB1 TLR2 PLA2G1B IGFBP6 WNT1 GUCA1A P2RX5 IL27 LAX1 KIF18A ROBO4 CDC20 TEK CENPI GJA3 TNFRSF18 EPHA8 TNFSF13B CCL20 CDK1 ITPKA KIF18B PTH NAMPT CDC6 TBX5 GZMA NCAPH UBE2C CCR1 MDK ADA P2RX6 RIN1 ATOH8 TGFBI C3 CENPK BUB1B LIMK1 NCAN GREM1 CCL4 MADCAM1 APOLD1 IL6 OMD SKA1 CCL5 JCHAIN MFAP4 BMPR1B CENPF ASIP C1QC EFNA2 CHST4 CERCAM CXCR3 PLAUR BIRC5 COL5A1 DKKL1 CD180 FGF7 CCL8 TLL1 ARR3 NR3C2 PNOC PDE2A IGF1 CCL19 CAPN3 CENPH EMILIN1 APLP1 CD96 TMEM204 LGALS1 IL17D CDCA8 PSMA8 FCGR3A KCNJ10 PSTPIP1 CHRNA5 RAC2 STXBP1 NPHS1 FLRT2 TROAP SMOC2 CCNA1 DLGAP2 CCL26 CD72 DLGAP5 PSME2 CD8A TNFSF14 CCL18 SPHK1 NLRP14 CST7 CCL7 AQP9 NFKBIZ CCL15 TNFRSF17 FCRL2 OSM IRGM NCF1 BPI ITGB4 AURKB SPOCK1 IL12RB1 TRHDE ARHGAP11A FLT1 NINJ2 PTTG1 INHBA CTLA4 ADAM12 BAIAP2L1 HAPLN3 SIT1 INSL3 PPIC IKBKE AVP ASB2 ECE2 TNC COL6A1 TRIM54 APOC3 TAL1 MYO9A WNT2 KIF2A RAPGEF4 SSTR3 CDC45 KIF2C CYBA C1QA CD6 FCGR1A IGFBP1 S1PR1 TYROBP IBSP FASLG CIB1 GDF5 CARD11 DPYSL5 TLR9 S100A11 COL28A1 ITGB6 E2F2 CENPA MYBL2 DLL1 ADAM8 IL18 CCNB2 HACD1 LGALS3BP FGF18 CCNE1 CXCL13 MAD2L1 CXCL9 CLIC3 CENPW PTGES KNL1 RRM2 VTN FLT4 NCAM1 LTA AURKA NOTCH4 SLC11A1 ISG15 LRP8 ADGRE1 KLRC2 KIF23 GRIN2D MYBPC2 LAMA2 ALK C1R GJB2 TRAT1 TNFSF4 SPC24 EPHA4 PSMB10 TOP2A FGF14 LILRB4 CADM2 CD70 PYCARD IL1RN PDCD1 POSTN RPS6KA2 GPR68 CENPE HLA-DOB SIRPG ZNF750 XCL1 PLK1 KIRREL2 CD14 LAT PKMYT1 IL23A PDE7B NME2 PRELID1 BUB1 MMRN2 NUF2 CD80 PPP2R2C HAMP CD28 TCF7 IL17B NCAM2 ESCO2 HCN2 COL7A1 S100A6 ERCC6L TNIP3 COL6A3 ECM1 LY96

Column: 13046_2019_1223_MOESM3_ESM.xlsx-Screening_Process-Unnamed_3
Caption: candidates selecting process was described as Additional file 8: Figure S1 A. We downloaded 5**3**  Table S3. Candidates selecting process & GO analysis result. (XLSX 49 kb)
Genes (134): TG BAIAP2L1 CCR1 BUB1B AQP9 KIF2C SLAMF7 IBSP CCL20 RRM2 IL1RN TNFRSF11A KIF18A CCL26 CENPE AIM2 NCAM1 THBS2 CCL21 FGF14 LIMK1 CENPF CCL18 SGO1 CARD11 AURKB FGF7 PLK1 NEK2 CENPW CXCR3 CCNB1 ACHE GRIN2D SPHK1 CENPA ERCC6L CCNE1 LRP8 PKMYT1 AURKA ASIP XCL1 SKA1 KIF23 SPOCK1 DLGAP5 SSTR3 CD8A KIF18B PLXNB3 CCL5 KLRC2 CD70 IL26 PLA2G1B PNOC PTGES WNT2 MYBL2 CENPM CCL11 CDC45 BPI ADAM12 CD38 PLAUR OMD TNFRSF18 FASLG HLA-DOB S100A11 NELL2 CDCA5 CHST4 CCN5 CCNB2 PTHLH KIF20A SIRPG EPHA8 LAX1 CCNA2 IL6 CERCAM GREM1 NCAN TOP2A LTA CDC20 NCAPH GJA3 GDF5 HAMP MYL11 PDCD1 ITGBL1 CCL19 TROAP SRD5A2 CXCR5 NPHS1 DGKG CDCA8 PTTG1 XCL2 CD44 INSL3 CXCL13 NCAPG FCGR1A PPP2R2C LAT CCL25 AVP CCL13 TRIM54 P2RX6 UBE2C COL6A3 JCHAIN CDC25C BIRC5 ADRA2A GJB2 COL16A1 CCL7 CD72 C1R ITPKA CD8B NCAM2 NUF2 BUB1

Column: 13046_2019_1223_MOESM3_ESM.xlsx-Screening_Process-Unnamed_5
Caption: candidates selecting process was described as Additional file 8: Figure S1 A. We downloaded 5**3**  Table S3. Candidates selecting process & GO analysis result. (XLSX 49 kb)
Genes (44): CCL20 ADRA2A S100A11 KLRC2 LIMK1 TNFRSF18 CXCL13 PNOC FGF14 PLXNB3 TRIM54 PTGES LTA BAIAP2L1 CARD11 SPOCK1 GRIN2D LAT SPHK1 ASIP CCN5 P2RX6 TG PPP2R2C CCL7 FASLG DGKG CCL11 ITPKA XCL1 CD38 CCL13 AVP FGF7 PLAUR PDCD1 CCL26 XCL2 PLA2G1B LRP8 CCL18 FCGR1A TNFRSF11A CD70

Column: 13046_2019_1223_MOESM3_ESM.xlsx-Screening_Process-Unnamed_9
Caption: candidates selecting process was described as Additional file 8: Figure S1 A. We downloaded 5**3**  Table S3. Candidates selecting process & GO analysis result. (XLSX 49 kb)
Genes (29): TRIM54 DGKG LRP8 CCL7 XCL1 S100A11 P2RX6 FGF7 CCL11 XCL2 PLXNB3 PPP2R2C SPHK1 TNFRSF18 GRIN2D CCL26 PLA2G1B PTGES LIMK1 ITPKA PLAUR SPOCK1 BAIAP2L1 LAT CXCL13 ADRA2A KLRC2 PDCD1 ASIP

Column: 13046_2019_1223_MOESM3_ESM.xlsx-Screening_Process-Unnamed_11
Caption: candidates selecting process was described as Additional file 8: Figure S1 A. We downloaded 5**3**  Table S3. Candidates selecting process & GO analysis result. (XLSX 49 kb)
Genes (8): XCL1 CCL7 XCL2 ADRA2A TRIM54 TNFRSF18 P2RX6 SPOCK1
